Gene lists read by software from the paper's tables and supplementary files (Rummagene). Names were converted to human gene symbols, whatever the organism studied; row order is not kept.

Genes (5): CCL2, IL4, GAPDH, IL10, IL6
Column: tnsci-10-001.nxml--Gene
Caption: (Ct) value using the ΔCt method for quantification [22]. Primer sequences are indicated in **Table 1**  Description of primers used throughout the study to analyze the genes of interestIL-1βMCP-1IL-4IL-10IL-6GAPDH

Paper: PMC6455010
